Source: Rummagene, which extracts columns of genes from supplementary tables. Genes are given as human symbols even where the study used another organism, and not in the table's order.

Genes (10): F7, F9, F10, F12, F3, F8, F5, F11, ATP5PF, F2
Column: 12985_2016_Article_464.nxml--Family
Caption: areas of the protein was similar between the two groups (P = 0.461) (Table **3**)  Distribution of amino acid changes in the full-length S protein and its different regionsaa 1–99C1C2C3C4C5C6C7C8C9C10C11C12C13C14C15Median

Genes (10): C9, C4A, C2, PLAC8, C3, C7, C5, C6, C12orf57, SUPT20H
Column: 12985_2016_Article_464.nxml--Unnamed_6

Paper: PMC4717550
